Gene lists read by software from the paper's tables and supplementary files (Rummagene). Names were converted to human gene symbols, whatever the organism studied; row order is not kept.

Genes (5): CD4, CD28, IL7R, NCAM1, CD8A
Column: 12916_2022_2327_MOESM1_ESM.docx-2-Target
Caption: In the surgery cohort (Additional file **1**)  Additional file 1. Fig. S1. Work flow and patient selection. Fig. S2. Association between the results of IHC, PCR, and NGS testing for identifying dMMR/MSI-H gastric adenocarcinoma. Fig. S3. Mutations of PI3K-AKT-mTOR pathway of the concordant MSI-H cases in the surgery cohort. Fig. S4. Representative images of hematoxylin-eosin and PD-L1 staining of MSI-H STAD samples in the 3DMed cohort. Fig. S5. GSEA of gene signatures related to immune activation, interleukin pathways, and NOTCH signaling in comparisons between samples with or without mutation in PI3K-AKT-mTOR pathway. Fig. S6. ROC curves illustrating the association of response rate with TMB and PD-L1 CPS. Fig. S7. Predictive effect of PTEN mutation and NMP in PTENWT dMMR/MSI-H gastric adenocarcinomas. Fig. S8. Association between mutations in PI3K-AKT-mTOR pathway and concentration of peripheral blood immune cells in patients with dMMR/MSI-H G/GEJ adenocarcinoma in the ICI treatment cohort. Fig. S9. Prognostic effect of the genetic aberration in PI3K-AKT-mTOR pathway in the TCGA cohort. Table S1. List of the genes in the 3DMed 733-gene panel. Table S2. Members of the analyzed signaling pathways in the surgery cohort. Table S3. Antibodies used in flow cytometry. Table S4. List of gene signatures in GSEA. Table S5. Clinicopathological and genomic characteristics in the surgery cohort. Table S6. Association between the results of IHC, PCR, and NGS testing for identifying dMMR/MSI-H gastric adenocarcinoma. Table S7. Genomic characteristics of the discordant samples. Table S8. Clinicopathological characteristics of concordant dMMR/MSI-H samples according to the evaluation of immune infiltration in the surgery cohort. Table S9. Clinicopathological characteristics of dMMR/MSI-H samples with evaluation of immune infiltration according to the history of neoadjuvant chemotherapy in the surgery cohort. Table S10. Sensitivity analysis of the correlation between mutations in PI3K-AKT-mTOR pathway and immune cell infiltration. Table S11. Detailed information of the MSI-H gastric adenocarcinoma samples evaluated by both 381-gene panel and PD-L1 kit retrieved from the 3DMed database. Table S12. Clinicopathological characteristics of MSI-H STAD according to the genetic aberration in PI3K-AKT-mTOR pathway in the TCGA cohort. Table S13. The mutations of the members in the PI3K-AKT-mTOR pathway and mutation sites in the five MSI-H GAC cell lines. Table S14. The IC50 values of every cell line for the PI3K-AKT-mTOR inhibitors, the inhibitors targeting VEGFR or EGFR, and chemotherapeutic drugs. Table S15. Baseline characteristics of the patients with dMMR/MSI-H G/GEJ adenocarcinoma in the ICI treatment cohort. Table S16. Univariable and multivariable analysis of PFS and OS in the ICI treatment cohort

Genes (15): PIK3R2, TSC1, PTEN, MTOR, AKT2, PIK3R1, AKT1, RHEB, TSC2, AKT3, RPTOR, PIK3CA, MLST8, PDPK1, RICTOR
Column: 12916_2022_2327_MOESM1_ESM.docx-12-Gene

Paper: PMC9022268
